Paper: PMC11731613
Source: Rummagene, which extracts columns of genes from supplementary tables. Genes are given as human symbols even where the study used another organism, and not in the table's order.

Column: mmc1.pdf-3-Genes
Genes (35): ACTB, BANF1, CCDC50, CD44, CELF1, CELF4, DHX8, DHX9, EIF4A3, ELAVL4, ESRP1, ESRP2, GAPDH, HPRT1, MAGOH, MBNL1, MBNL2, MBNL3, NOVA1, NT5E, NUMB, PCLAF, POLDIP3, PRPF19, PRPF40A, PRPF8, PTBP1, RAVER1, RAVER2, RBM10, RBM17, RBM22, RBM25, SRRM4, TCERG1

Column: mmc1.pdf-4-RBM3
Genes (25): KHDRBS3, RBM39, RBM4, RBM45, RBM5, RBM6, SART1, SF3B2, SLU7, SND1, SRPK1, SRRM1, SRSF1, SRSF10, SRSF2, SRSF3, SRSF4, SRSF5, SRSF6, SRSF9, TIA1, TRA2A, TRA2B, U2AF1, U2AF2
